Paper: PMC9916103
Gene lists read by software from the paper's tables and supplementary files (Rummagene). Names were converted to human gene symbols, whatever the organism studied; row order is not kept.

Column: hc9-7-e0054-s001.docx-9-Antibodies
Genes (10): SIGLEC1, CD14, PTPRC, VSIR, CD4, PECAM1, VTCN1, CD7, IL6, CD69
